Gene lists read by software from the paper's tables and supplementary files (Rummagene). Names were converted to human gene symbols, whatever the organism studied; row order is not kept.

Genes (34): BMI1, BRCA1, BTRC, CCNA2, CCND1, CCND2, CCND3, CCNE1, CCNE2, CDC25A, CDK1, CDK4, CDK6, CDKN1A, CDKN1B, CDKN2A, CHEK1, E2F2, E2F3, E2F7, FOXO1, KAT2B, MYC, PKMYT1, PLK1, PPM1D, PPP2R5C, RAF1, RPRM, SMAD3, SMAD4, WEE1, YWHAH, YWHAQ
Column: fragi-03-867100.nxml--Unnamed_0
Caption: into circulating adipocytes-derived EVPs involved with canonical pathways and disease and functions were compared (**Table 4**)  Similar and different predicted targets of different top “canonical pathways” and “disease and functions” categories related to cancerAKT3OtherBAXBBC3BCL2BCL2L11BMPR2BRAFBRCA1CCND1CCNE1CDK1CDK17CDK4CDK6CDK8CDKN1ACDKN1BCDKN2ACHEK1E2F2E2F3E2F7GAB1GRB2IHHITGA2ITGA5LAMTOR3LEF1MAP2K1MAP2K4MAPK3MYCNOTCH1PIK3C2GRAF1RAP1ARASA1SMAD4SMAD5SMAD7

Genes (48): AKT3, BAX, BBC3, BCL2, BCL2L11, BMPR2, BRAF, BRCA1, CCND1, CCNE1, CDC25A, CDK1, CDK17, CDK4, CDK6, CDK8, CDKN1A, CDKN1B, CDKN2A, CHEK1, E2F2, E2F3, E2F7, GAB1, GRB2, IHH, ITGA2, ITGA5, JUN, LAMTOR3, LEF1, MAP2K1, MAP2K4, MAPK3, MYC, NOTCH1, PIK3C2G, PIK3R3, PMAIP1, RAF1, RAP1A, RAP1B, RASA1, RASD2, SMAD4, SMAD5, SMAD7, SMAD9
Column: fragi-03-867100.nxml--Molecular_mechanisms_of_cancer

Genes (22): AKT3, CCND1, CCNE1, CDK4, CDK6, CDKN1A, CDKN1B, CDKN2A, E2F2, E2F3, E2F7, GRB2, LEF1, MAP2K1, MAPK3, MYC, PIK3C2G, PIK3R3, RAF1, RAP1A, RAP1B, RASD2
Column: fragi-03-867100.nxml--Glioblastoma_multiforme_signaling

Genes (13): AKT3, CCND1, CCNE1, CDKN1A, CDKN1B, LEF1, MAP2K1, MAP2K4, MAPK3, MYC, PIK3C2G, PIK3R3, RAF1
Column: fragi-03-867100.nxml--Endocannabinoid_cancer_inhibition_pathway

Genes (19): AKT3, ARHGEF15, CCND1, CDK4, CDK6, CDKN1A, CDKN2A, E2F2, E2F3, E2F7, GRB2, MAP2K1, MAPK3, PIK3C2G, PIK3R3, RAF1, RAP1A, RAP1B, RASD2
Column: fragi-03-867100.nxml--Glioma_signaling

Genes (45): AKT3, BAX, BCL2, BCL2L11, BMPR2, BRAF, BRCA1, CCND1, CCNE1, CDC25A, CDK1, CDK17, CDK4, CDK6, CDK8, CDKN1A, CDKN1B, CDKN2A, CHEK1, E2F2, E2F3, E2F7, GAB1, GRB2, IHH, ITGA2, ITGA5, JUN, LEF1, MAP2K1, MAP2K4, MAPK3, MYC, NOTCH1, PIK3C2G, PIK3R3, PMAIP1, RAF1, RAP1A, RAP1B, RASA1, RASD2, SMAD4, SMAD7, SMAD9
Column: fragi-03-867100.nxml--Digestive_system_cancer

Genes (41): AKT3, BAX, BBC3, BCL2, BCL2L11, BMPR2, BRAF, BRCA1, CCND1, CCNE1, CDK1, CDK17, CDK4, CDK6, CDK8, CDKN1A, CDKN1B, CDKN2A, CHEK1, E2F2, E2F3, E2F7, GAB1, GRB2, IHH, ITGA2, ITGA5, LAMTOR3, LEF1, MAP2K1, MAP2K4, MAPK3, MYC, NOTCH1, PIK3C2G, RAF1, RAP1A, RASA1, SMAD4, SMAD5, SMAD7
Column: fragi-03-867100.nxml--Endocrine_gland_tumor

Paper: PMC9395989
